Paper: PMC9101834
Source: Rummagene, which extracts columns of genes from supplementary tables. Genes are given as human symbols even where the study used another organism, and not in the table's order.

Column: 12859_2022_4726_MOESM8_ESM.xlsx-TableS8-Table_S8_The_pyroptosis_related_DEGs_between_the_non-tumor_and_tumor_samples_in_the_ICGC_cohort
Caption: PRGs were significantly different in tumors and non-tumor samples (Fig. 2C, D, Additional file **8**)  Additional file 8. The pyroptosis related DEGs between the non-tumor and tumor samples in the ICGC cohort
Genes (48): NOD1 IL1B CASP4 NLRP6 HMGB1 GSDMA IL6 NLRP1 GZMB PRKACA GSDMD CASP9 IRF1 BAK1 CHMP2B CASP1 NLRC4 CASP8 CASP5 CHMP6 TP53 TNF GPX4 CHMP7 TP63 ELANE CHMP4A CYCS TIRAP PLCG1 CASP6 CASP3 NLRP3 IL1A IRF2 GSDMC IL18 NLRP7 CHMP4C SCAF11 AIM2 GSDMB CHMP4B NLRP2 BAX PYCARD NOD2 CHMP2A

Column: 12859_2022_4726_MOESM4_ESM.xlsx-Sheet1-Unnamed_1
Caption: the tumor. The immune cell subtypes related gene set was shown in Additional file **4**  Additional file 4. The gene set associated with the immune cell subtypes
Genes (242): BACH2 CTSC KLRK1 CD3D CD48 IL1R2 CD79B SLC35F2 GZMB NLRP12 SELPLG CLEC4C ARHGAP9 SPNS1 F5 VDR PTPRCAP GIMAP5 MS4A2 FKBP1A XCL1 ADPRH KLHL6 CD38 GIMAP6 INPP5D JAK1 TRANK1 CCL1 MS4A6A CD86 CCL22 HSDL2 GIMAP7 ETV7 CMA1 DOCK11 HVCN1 GZMK PDCD1 ZNF282 ACAP1 GPR18 TRAT1 MNDA MAGEH1 IL21R CXCR6 CD6 LEPROT HS3ST2 MPEG1 BLK LILRA4 CHST7 ZBTB38 HS3ST3B1 FCRL5 CASP1 TMEM184C STK10 CCL5 TNFRSF4 SSH1 CHRNA6 GPR171 CD2 HCST LPXN LY9 ITM2C KSR1 CD8A MMP9 CD27 GPNMB CFHR1 PLD4 SMAD2 VAMP5 SOCS2 STAT4 GLYR1 ACP5 SIRPG IFNG TCL1A PTCRA DOCK2 CD209 LILRB1 THADA P2RY8 CD3E LAPTM4B NFAT5 TBX21 MZB1 TARP IRF4 THEMIS2 GPSM3 RALGPS2 CD53 RIPOR2 CCR7 KLRD1 BANK1 LAIR2 CCL17 PIK3CD CCR2 LGMN CXCR3 NFE2L3 PHEX IFFO1 LCP2 IL3RA CSF2RB IRF8 CD40 CD28 MEGF9 FCRL3 CD1A BTLA PMCH SH2D1A PAX5 NDFIP2 CD83 CORO1A LIMA1 GIMAP4 CXCR5 CD1E IL16 CFH SSTR3 ANKRD10 IL2RG PAG1 FUCA1 ITGA4 HCLS1 CSF2 PVRIG ERI1 CD274 CHST2 BCL2L1 CD68 CD3G TM4SF19 EVI2B NCKAP1L CD4 TRAF3 TPSAB1 IKZF1 LTA CD177 ARHGAP25 CCR8 CYBB DOK2 FYB1 GCNT1 SLAMF6 HTATIP2 TRAF3IP3 ARHGAP15 PARVG ADAT2 NAB1 BATF CD247 KDM6B IL7R GRSF1 CADM1 CD52 NPTN FCRL1 TNFRSF18 LAX1 IL12RB2 CXCL13 PADI4 MS4A1 CLEC5A CST7 ACSL4 HSD17B11 LY75 ITK IRF7 LAMP3 CD79A SLAMF1 TMT1A NLRC3 ICOS CLEC2D MFNG TBC1D10C XCL2 TMPRSS6 KLRF1 ENTPD1 PTPRC PRKCB PLAC8 NETO2 IKZF2 LAT GATA3 CCL13 IL1R1 TIGIT RRAGB MAL CSF1 LAYN RNF145 LCK IL2RB IL10RA SELL PLEK NCF4 ARHGAP30 KLRC1 PRKCQ TFRC AHCYL1 CTLA4 PTPRJ SIT1 IL26 SASH3

Column: 12859_2022_4726_MOESM5_ESM.xlsx-Sheet1-Unnamed_1
Caption: and the gene set associated with the immune-related pathway was shown in Additional file **5**  Additional file 5. The gene set associated with the immune-related pathways
Genes (365): CD58 TNFRSF25 IL15 HLA-DMB TNFAIP1 IFNA7 TNFSF4 PDCD1 TNFRSF11A IRF7 CCL7 HLA-A IL11RA TNFSF13 CD274 IL2RG PLAT IFNA14 IL1RAPL1 CXCL3 IL1RAP BMP10 IFNL2 IL13RA1 TNFRSF10B DDX4 CXCL12 GZMB BMPR2 CCND1 IFNGR2 BTNL2 TNFSF14 HLA-DRB5 CXCR2 IL23A CCR6 IFIT2 IFIT3 IFNLR1 REL IL7R CCL22 IL20RB BMPR1B BMP3 IL38 CD70 CXCR6 CXCL9 CD40 SCARB1 LGALS9 IL23R IFNGR1 IL17D XCL1 CXCL13 IL36RN BMP2 LGMN TGFA TNFSF12 BMP15 CD2 PDCD1LG2 IL10RB CSF1 IL17RE CXCL16 IL10 IL1RN IL17RD HFE CXCL14 CX3CR1 CCL13 CCL4L1 IFNG TGFB3 CXCR1 IL36G CXCL11 CX3CL1 TNF IFNA8 IL17C IL12A CSF2RA CCR1 IL36R IFNAR1 ICOS CCR4 OAS2 IL6ST HLA-DQB1 CXCL2 TIPE1 PLA2G2A CD44 TIPE3 CCR2 CD276 IL10RA VTCN1 CXCR3 IL6 IL33 IFNA17 TNFRSF17 IL18BP HACL2 TIPE2 CD48 CCL15 HLA-E B2M CXCR4 IL1R2 TNFRSF18 CCL20 BMP7 IL12B BMPER CCR3 ILF3 IFNL3 TNFSF12-TNFSF13 CD244 IL17RC TAP1 IL34 TGFBRAP1 BMP4 TNFSF11 TNFSF10 CXCL17 TGFB1I1 IL20RA IFNA5 IFNA2 TNFRSF19 HLA-G MMP7 CD28 IL37 TNFRSF13C TNFSF9 IL18 BMP6 IL2RA IL2 GNLY CXCL1 IL31RA BLNK IL25 TLR2 IFIT1 IL2RB IL6R CXCL10 GPR146 RETNLB IL27RA IFNA13 OAS1 TGFBR1 IL3 XCL2 AHR HLA-DOA CCL5 HLA-DPB1 TIGIT IL16 NRP1 PLAUR CSF3R IL17REL TGFB2 CCRL2 TNFRSF6B BMP1 HLA-DRB1 IL26 TNFRSF10D IFNA21 TNFRSF14 MX1 ANXA1 HLA-DQA1 PTGES TNFSF8 TNFRSF21 STAT1 TMIGD2 TNFRSF11B CCR7 IL4I1 IL11 CCL21 HMOX1 TIRAP IL13RA2 CCR8 IL20 IFNW1 TNFRSF8 CD19 TNFSF18 IL32 TNFRSF1B BMP8A CCL3L3 TNFAIP3 NOX1 IL4 BTLA CCR9 IL17F IDO1 IL1A IL22 HLA-DMA IL33R IFNA10 CCL14 IL12RB2 BST2 IL1RAPL2 NECTIN3 HLA-DQB2 TNFSF15 IL18R1 TNFRSF12A CSF2 CD14 CD200 IL36B HLA-DPA1 BMPR1A CCL3 TGFBI IFNA1 RSAD2 IL5 CCL11 IL17B PRF1 IL1B TGFBR3 TNFSF13B IL9R TGFB1 SELP CSF1R NOCT CD8B VSIR IRF1 IFITM3 CCR5 TBX21 IL13 CD86 CCL27 CCL16 CCL18 CCL17 CXCL6 CD200R1 IL17RB HLA-DRA TNFAIP6 ILDR1 IL21 TNFRSF10C HLA-B CCL25 IL15RA CD40LG TPO ILKAP PPARG CCL1 ILF2 HLA-DOB HLA-C BMP5 BMP2K ILDR2 ISG15 IL3RA HHLA2 EPOR CCL2 IL24 HLA-F IL27 IFNA4 IFNAR2 CSF3 TNFRSF13B IFNE IL36A CXCL5 TNFRSF10A CCL26 CTLA4 CCL24 TNFRSF1A ICOSLG CXCR5 IFNK IL21R ITGA2 LAIR1 IL19 AIM2 IL12RB1 KIR3DL1 ADORA2A CCL3L1 SLAMF1 HLA-DQA2 IL7 PLA2G2D OAS3 LAG3 CXCL8 TNFRSF9 ISG20 HAVCR2 TNFAIP8 IL4R MX2 IL17RA EPO ICAM1 IL5RA CCR10 ILK BMP8B CCL23 IFNL1 IL1R1 CD27 CD226 CCL8 IL22RA1 TNFRSF4 CCL28 IL18RAP TGFBR2 CD160 CSF2RB IL22RA2 IFNB1 GZMA CD80 CCL4 IFNA16 IDO2

Column: 12859_2022_4726_MOESM3_ESM.docx-0-Genes
Caption: After removing the overlapping genes, 51 PRGs were obtained for further study (Additional file **3**)  Additional file 3. Table S3. Pyroptosis-related genes
Genes (51): IRF1 NOD1 CASP1 CASP8 NLRC4 GSDMD HMGB1 GSDMC CASP6 NLRP6 IL1B PRKACA NLRP7 CHMP2B CHMP7 TIRAP NLRP3 CASP5 GSDME TP53 GSDMB PJVK BAK1 CHMP4B CYCS NLRP1 CHMP4C CHMP6 CASP9 CHMP3 GPX4 NOD2 CASP4 IL6 IRF2 TP63 CHMP4A GSDMA AIM2 GZMB IL1A PLCG1 CHMP2A NLRP2 SCAF11 PYCARD BAX CASP3 TNF ELANE IL18

Column: 12859_2022_Article_4726.nxml--Symbol
Caption: the diagnostic efficacy of the 27 pyroptosis-related DEGs for HCC by ROC analysis (Table **1**)  The AUC of the DEGs between the TCGA cohort and ICGC cohortAUCAIM2BAK1BAXCASP1CASP3CASP4CASP8CHMP2ACHMP4BCHMP4CCHMP6CYCSGPX4GSDMCGSDMDIL18IL1BIL6IRF1NLRC4NLRP3NOD1PLCG1PYCARDTIRAPTNFTP63
Genes (27): CHMP2A NOD1 GSDMC IRF1 IL6 NLRP3 TNF BAX TIRAP CASP3 GPX4 IL18 TP63 CASP1 PYCARD PLCG1 CHMP4B NLRC4 IL1B GSDMD CASP4 CHMP6 AIM2 CASP8 BAK1 CYCS CHMP4C

Column: 12859_2022_4726_MOESM7_ESM.xlsx-Table_S7-Table_S7_The_pyroptosis_related_DEGs_between_the_non-tumor_and_tumor_samples_in_the_TCGA_cohort
Caption: 51 PRGs were significantly different in tumor and non-tumor samples (Fig. 2A, Additional file **7**)  Additional file 7. The pyroptosis related DEGs between the non-tumor and tumor samples in the TCGA cohort
Genes (49): CASP9 IL18 GPX4 AIM2 ELANE CHMP4A BAX SCAF11 CHMP7 NLRC4 CHMP6 CASP5 CASP8 CHMP4B BAK1 NLRP1 CHMP2A CASP6 TP63 NOD2 CHMP3 PLCG1 NLRP7 TP53 IL1B GSDMB GSDMD PYCARD NOD1 TIRAP GZMB NLRP2 GSDMC NLRP3 IRF2 IL1A IL6 CHMP2B NLRP6 HMGB1 CASP4 GSDMA CYCS CHMP4C TNF PRKACA CASP3 CASP1 IRF1
